Gene lists read by software from the paper's tables and supplementary files (Rummagene). Names were converted to human gene symbols, whatever the organism studied; row order is not kept.

Genes (21): GSTM3, GSTT1, CAT, ERCC2, E2F3, GSTZ1, ERCC1, XPA, ERCC5, ACTB, CEBPG, GPX1, XRCC1, SOD1, GSTP1, MECOM, GPX3, E2F6, E2F1, CEBPB, ERCC4
Column: 1471-2407-5-141.nxml--Gene
Caption: not commercially available, including primers and SMIS, were prepared according to previously described methods [11,1**2**]  Sequence for each primer used for StaRT-PCR virtually-multiplexed transcript abundance measurement or for internal standard preparation (CT) [15]ACTBCATCEBPBCEBPGE2F1E2F3E2F6ERCC1ERCC2ERCC4ERCC5EVI1GPX1GPX3GSTM1,2,4,5GSTM3GSTP1GSTT1GSTZ1mGST1SOD1XPAXRCC1

Paper: PMC1310620
